Source: Rummagene, which extracts columns of genes from supplementary tables. Genes are given as human symbols even where the study used another organism, and not in the table's order.

Genes (8): TREM2 TMEM119 GPR34 P2RY12 MERTK GAS6 PROS1 C1QA
Column: EMS220162-supplement-Supplementary_data_File_S1.xlsx-Fig_S1D-Unnamed_2

Genes (9): TLR2 LPL AXL TMEM119 APOE CLEC7A CD68 TLR4 TYROBP
Column: EMS220162-supplement-Supplementary_data_File_S1.xlsx-Fig_S5A-Unnamed_2

Genes (7): TLR2 CD68 TREM2 CLEC7A TMEM119 TLR4 TYROBP
Column: EMS220162-supplement-Supplementary_data_File_S1.xlsx-Fig_S10C-Unnamed_2

Paper: PMC7619603
